Paper: PMC5581137
Gene lists read by software from the paper's tables and supplementary files (Rummagene). Names were converted to human gene symbols, whatever the organism studied; row order is not kept.

Column: oncotarget-08-53642-s002.xls-SupplementaryTableS3-Unnamed_1
Genes (2308): AACS, AAMDC, AARS1, AASDH, ABAT, ABCA10, ABCA12, ABCA13, ABCC3, ABCC8, ABCG2, ABCG4, ABHD1, ABHD14A, ABHD17C, ABL2, ABLIM3, ABR, ABTB3, ACACB, ACAD11, ACADSB, ACAT2, ACE2, ACER3, ACHE, ACKR3, ACLY, ACOX2, ACP5, ACP6, ACSL4, ACSL6, ACTA1, ACTC1, ACTN1, ACTN3, ACTN4, ACTRT3, ADAM12, ADAM19, ADAM22, ADAM23, ADAMTS1, ADAMTS6, ADAP1, ADAP2, ADAT2, ADCY7, ADGRA2, ADGRB2, ADGRE2, ADGRF1, ADGRF4, ADGRG6, ADGRL3, ADGRV1, ADH5, ADHFE1, ADIRF, ADM2, ADORA1, ADRA1B, ADRA2C, ADRB2, AFAP1L1, AFAP1L2, AFG1L, AGPAT3, AGR2, AGTPBP1, AHNAK2, AHR, AHRR, AIF1L, AIFM2, AIG1, AIM2, AK8, AK9, AKAP7, AKR1B10, AKT3, AKTIP, ALDH1L2, ALDH3A1, ALDH3B2, ALDH5A1, ALDH6A1, ALDH8A1, ALKBH3, ALOX15B, ALOX5, ALOX5AP, ALPK2, ALPL, AMIGO2, AMOT, AMOTL1, AMOTL2, ANG, ANGPTL4, ANKLE2, ANKMY1, ANKRD13A, ANKRD22, ANKRD29, ANKRD36B, ANKRD44, ANLN, ANO1, ANO4, ANO6, ANOS1, ANPEP, ANTXR2, ANXA10, ANXA2R, ANXA5, ANXA6, ANXA8, ANXA9, AOPEP, AOX1, AP1S1, APAF1, APC2, APCDD1L, APH1B, APLP1, APOBEC3G, APOBEC3H, APOC1, APOE, APOL1, APOL3, APOL6, APOM, APOOL, AQP1, AQP10, AQP3, AREG, AREL1, ARF4, ARHGAP17, ARHGAP22, ARHGAP24, ARHGAP29, ARHGAP30, ARHGAP31, ARHGDIG, ARHGEF10, ARHGEF16, ARHGEF18, ARHGEF28, ARHGEF4, ARID5A, ARL1, ARL4A, ARL4C, ARMCX1, ARMH4, ARNT2, ARPC5, ARRB2, ARRDC1, ARRDC4, ARSI, ARTN, ASB2, ASCL2, ASL, ASNS, ASPHD2, ASS1, ASTN2, ATL1, ATOX1, ATP13A2, ATP1B1, ATP2A3, ATP2B4, ATP2C2, ATP6V0D1, ATP6V0E1, ATP6V0E2, ATP6V1B1, ATP6V1D, ATP6V1E2, ATP6V1H, ATP8A1, ATP8A2, ATP8B1, ATP8B2, ATP8B3, AUNIP, AUTS2, AVPI1, AXIN2, AXL, B3GNT7, B3GNT8, B4GALNT1, BAAT, BACH1, BAG3, BAIAP2, BANK1, BARX2, BASP1, BBS1, BCAN, BCAR3, BCL11A, BCL11B, BCL3, BCO2, BDH1, BDKRB1, BEST1, BEX1, BEX4, BHLHE40, BICC1, BIRC3, BKGD, BLNK, BLOC1S2, BLTP3A, BMERB1, BMF, BMP1, BMP6, BMP7, BMP8B, BMPR1B, BMPR2, BNC2, BNIP3L, BORCS6, BPGM, BRME1, BSPRY, BST2, BTBD7, BTC, BTG1, BTNL2, C10orf90, C11orf52, C11orf65, C11orf68, C14orf93, C17orf58, C1GALT1C1, C1QTNF2, C1RL, C1orf115, C1orf210, C20orf96, C2CD4C, C2orf15, C3, C3orf18, C3orf52, C4orf36, C5, C5AR2, C8orf48, C9orf85, CA11, CA12, CA14, CA3, CA9, CABLES1, CACNB3, CALB1, CALCB, CALD1, CALHM6, CALR, CALU, CAMK2B, CAMK2N1, CAMP, CAMTA2, CAP1, CAPN5, CARD10, CARD11, CARF, CARS1, CASP1, CASP7, CATSPER1, CATSPER3, CATSPERQ, CAVIN1, CAVIN2, CAVIN3, CBLC, CBX1, CBX5, CBX7, CBY2, CCBE1, CCDC186, CCDC32, CCDC74B, CCDC80, CCDC82, CCDC88C, CCIN, CCL17, CCL5, CCM2L, CCN1, CCN2, CCN5, CCNA1, CCNB1IP1, CCND1, CCNE1, CCNE2, CCNG2, CCNO, CCT6B, CD101, CD151, CD200, CD22, CD226, CD24, CD274, CD44, CD55, CD59, CD83, CD9, CDA, CDC25B, CDC42EP2, CDH10, CDH11, CDH13, CDH15, CDH2, CDH26, CDHR1, CDK14, CDK17, CDK5, CDK6, CDKL1, CDKN1A, CDKN1C, CDKN2D, CDNF, CDR2L, CDYL2, CEACAM1, CEBPD, CEL, CELSR2, CELSR3, CEMIP, CEMP1, CEP126, CEP170, CERCAM, CERK, CFAP263, CFAP43, CFAP74, CFAP92, CFB, CFD, CFH, CFHR1, CFHR3, CFI, CGN, CGREF1, CH25H, CHAC1, CHCHD10, CHEK2, CHML, CHRM2, CHRNA3, CHRNA9, CHST1, CHST11, CHST12, CHST2, CHST3, CIB3, CIMAP1C, CITED2, CKLF, CLBA1, CLCNKB, CLDN1, CLDN4, CLDN7, CLIC3, CLMN, CLN8, CLTB, CLTCL1, CLYBL, CMTM3, CMTM8, CNGA1, CNIH2, CNKSR3, CNN1, CNN3, CNNM1, CNRIP1, CNTNAP2, CNTNAP3, COBL, COCH, COG8, COL11A1, COL12A1, COL13A1, COL16A1, COL17A1, COL1A1, COL22A1, COL27A1, COL4A1, COL4A2, COL5A1, COL5A2, COL6A1, COL6A2, COL6A3, COL7A1, COQ3, COQ9, CORO1A, CORO2B, CORO6, COX6B2, COXFA4L2, COXFA4L3, CPLX1, CPM, CPT1B, CRB3, CREB5, CREG1, CRLF1, CRYAB, CRYBB2, CRYBG2, CRYZ, CSAD, CSAG2, CSAG3, CSF1R, CSF2, CSH2, CSMD3, CSRP2, CST6, CTAGE1, CTH, CTHRC1, CTNNB1, CTSB, CTSC, CTSF, CTSK, CTSS, CTSV, CTTNBP2, CUTA, CXCL11, CXCL14, CXCL2, CXCR4, CYB5R3, CYBRD1, CYLD, CYP1A1, CYP1B1, CYP24A1, CYP26A1, CYP26B1, CYP2B6, CYP4F11, CYP4V2, CYP4X1, CYTH1, DAAM1, DAB2, DACT1, DACT2, DACT3, DAD1, DAPK3, DBN1, DCAF11, DCBLD1, DCBLD2, DCLK1, DCLRE1A, DCLRE1C, DDAH2, DDIT3, DDIT4, DDIT4L, DDR2, DDX10, DEFB103A, DEGS1, DENND2B, DEPDC4, DEPDC7, DEPP1, DEPTOR, DERL3, DGKA, DGKG, DHCR24, DHDH, DHODH, DHRS2, DHX58, DHX9, DIDO1, DIO2, DIO3, DIRAS1, DIS3L, DISP2, DIXDC1, DKK3, DLC1, DLGAP4, DLK2, DLX1, DLX2, DLX4, DMBT1, DMRT2, DMRT3, DNAAF3, DNAH9, DNAJA1, DNAJB1, DNAJB2, DNAJB4, DNAJB5, DNAJB6, DOCK2, DOCK4, DOK7, DOP1B, DPH5, DPH6, DPYD, DPYSL2, DPYSL3, DPYSL4, DPYSL5, DQX1, DRAXIN, DRC10, DRC3, DSG3, DTNBP1, DTWD2, DUOX2, DUSP10, DUSP19, DUSP4, DUSP5, DYNC1I2, DYNC2H1, DYRK4, DYSF, E2F2, E2F5, E2F7, EBAG9, EBP, ECHDC2, ECI1, ECM1, ECM2, ECSCR, EDN1, EDNRB, EEF2KMT, EEIG2, EFNA1, EGR1, EGR2, EGR3, EGR4, EHD1, EHD2, EHD3, EID1, EIF4E3, ELF3, ELK3, ELMOD1, EME1, EMP3, EMX2, EN1, ENC1, ENTPD7, ENTREP1, EOGT, EOMES, EPB41L5, EPCAM, EPDR1, EPHA4, EPHB2, EQTN, ERBB3, ERBB4, EREG, ERMP1, ERRFI1, ESM1, ESRP1, ESRP2, ETFRF1, ETS1, EVA1A, EVA1C, EVI2B, EXOC6, EXOC7, EXOG, EXOSC5, EXT2, EYA4, F2RL1, F2RL2, F3, FA2H, FAABTP, FABP5, FADS2, FAM107B, FAM111B, FAM114A1, FAM151A, FAM171A1, FAM177A1, FAM20C, FAM222A, FAM234B, FAM241A, FAM24B, FAM3B, FAM3C, FAM89B, FAM90A1, FAM90A10, FANCD2, FANK1, FAP, FAT4, FAXDC2, FBF1, FBLN5, FBN1, FBXL14, FBXO16, FBXO2, FBXO24, FBXO27, FBXO3, FBXO32, FBXO33, FBXO36, FBXO4, FCRLA, FCSK, FDFT1, FEM1C, FEN1, FERMT1, FERMT2, FEZ1, FGD6, FGF1, FGF13, FGF18, FGF2, FGF21, FGF5, FGF9, FGFBP3, FGFR1, FGFR2, FHOD1, FILIP1L, FKBP14, FKBP1A, FKBP5, FLNC, FLRT2, FLRT3, FMC1, FMNL3, FN1, FNDC11, FNDC3A, FNDC3B, FNDC4, FOLR3, FOXA2, FOXD1, FOXD4, FOXRED2, FRAS1, FRMD3, FRMD4A, FRMD5, FRMD6, FRRS1, FSIP1, FST, FSTL1, FSTL3, FTHL17, FUCA1, FUT3, FUT5, FUT8, FXYD3, FXYD6, FZD10, FZD2, FZD4, G0S2, G6PD, GABBR2, GADD45B, GAL, GAL3ST4, GALNT10, GALNT12, GALNT13, GALNT16, GALNT2, GALNT5, GALNT6, GAS1, GAS6, GATM, GBP3, GBP5, GCAT, GCFC2, GCH1, GCLC, GDAP1L1, GDF11, GDF15, GDPD1, GDPD5, GEM, GFOD1, GFPT2, GGTLC1, GH1, GIN1, GIT2, GJB2, GJB4, GJB7, GK, GKAP1, GLB1L, GLDN, GLI1, GLI2, GLIPR1, GLIPR1L2, GLIPR2, GLMP, GLP2R, GLS2, GMDS, GMPR, GNA12, GNB4, GNE, GNG2, GNG7, GNRH1, GOLGA3, GOPC, GP1BB, GPAT3, GPAT4, GPC4, GPD1L, GPER1, GPNMB, GPR132, GPR137B, GPR137C, GPR143, GPR157, GPR160, GPR161, GPR176, GPR4, GPR68, GPR87, GPRC5B, GPRIN1, GPT2, GPX2, GRAMD1B, GRAMD2A, GREM1, GRHL1, GRHL2, GRK2, GRK5, GRTP1, GSC, GSE1, GSN, GSR, GSTA4, GSTM1, GSTM3, GSTO1, GSTO2, GTF2I, GUCA1B, GUK1, GYS1, H1-0, H1-10, H1-4, H2AC11, H2AC12, H2AC14, H2AC15, H2AC16, H2AC25, H2AC6, H2AC7, H2AC8, H2BC11, H3C10, H3C11, H3C12, H3C2, H3C4, H3C6, H3C7, H4C16, HABP4, HAND2, HAPLN3, HAS2, HAS3, HAUS4, HBEGF, HCAR2, HCAR3, HCK, HCLS1, HCN3, HCST, HDDC3, HECW2, HEG1, HERC5, HERC6, HES2, HESX1, HEXD, HEY2, HHIP, HIC1, HIVEP1, HMCN1, HMGA2, HMGCL, HMGCR, HMGCS1, HMOX1, HMOX2, HOGA1, HOOK1, HOXA11, HOXA5, HOXC13, HOXC9, HOXD1, HOXD9, HPCA, HPCAL1, HPCAL4, HR, HRG, HRH1, HS3ST1, HS3ST3A1, HS3ST3B1, HSD11B2, HSD17B11, HSD17B2, HSD17B8, HSH2D, HSPA1A, HSPA2, HSPA6, HSPA8, HSPB8, HTRA1, HTRA3, HYI, ICA1, ID1, ID3, IDI1, IDNK, IER5L, IFI44, IFIH1, IFIT1, IFIT2, IFIT3, IFITM1, IFITM2, IFITM3, IFNE, IFNK, IFNL1, IFNL3, IFT140, IFT38, IFT74, IGF1R, IGF2, IGFBP2, IGFBP3, IGSF3, IKBIP, IL11, IL11RA, IL13RA2, IL15, IL15RA, IL1RAPL1, IL1RN, IL20RA, IL20RB, IL31RA, IL32, IL33, IL33R, IL6, IL6R, IL7R, ILK, IMMP2L, IMPA2, INAVA, INF2, INHBA, INHBE, INPP4B, INSIG1, INSIG2, INTU, IQCF1, IQCH, IQCN, IQUB, IRAK1BP1, IRF2BP2, IRF5, IRF7, IRS2, ISG15, ISYNA1, ITGA1, ITGA10, ITGA2, ITGA4, ITGA5, ITGAV, ITGB3, ITGB6, ITLN2, ITPR1, IVL, IVNS1ABP, JAG1, JAM2, JMY, JPH2, JPH3, JPT1, JUN, KANK1, KANK2, KANK3, KANK4, KATNAL1, KBTBD11, KCNE5, KCNG1, KCNJ12, KCNJ15, KCNJ2, KCNK2, KCNK6, KCNMA1, KCNQ1, KCNV1, KCTD10, KCTD11, KCTD15, KCTD16, KCTD8, KDELR3, KDM4D, KHDRBS3, KHK, KIAA0408, KIAA1328, KIAA1549L, KIAA1755, KIAA1958, KIF12, KIF25, KIF26A, KIF26B, KIF3C, KIRREL2, KLF10, KLF15, KLF4, KLF5, KLF6, KLF9, KLHDC8A, KLHDC8B, KLHL10, KLHL2, KLHL21, KLHL24, KLHL25, KLK11, KLK13, KLRC3, KPNA2, KRABD3, KRT15, KRT16, KRT222, KRT23, KRT32, KRT34, KRT6A, KRT6C, KRT7, KRT79, KRT83, L1CAM, L2HGDH, LACTB, LAMA3, LAMB3, LAMC2, LAMP3, LAPTM4A, LAPTM5, LARGE2, LARP1B, LBH, LCA5L, LCAT, LCE3D, LCK, LCN2, LCP1, LDHA, LDLRAD3, LETM2, LETMD1, LFNG, LGALS1, LGALS7, LGR6, LHB, LHFPL6, LHPP, LHX2, LHX6, LIAS, LIMA1, LIMD2, LIMK2, LIMS2, LIPE, LIPG, LIPT1, LLGL2, LMCD1, LMO4, LMTK1, LONP1, LONRF3, LOX, LOXL2, LPAR5, LPCAT1, LPCAT2, LPIN1, LPL, LRATD2, LRG1, LRIG1, LRIG3, LRRC17, LRRC3, LRRC36, LRRC37A2, LRRC51, LRRC71, LRRC73, LRRC75A, LRRC8A, LRRC8B, LRRC8C, LRRC8D, LRRIQ1, LRRN2, LRRN3, LRRN4, LSAMP, LSS, LTB, LTB4R, LTBP1, LTBP2, LTBP4, LTC4S, LURAP1L, LY6E, LY96, LYLDT1, LYPD3, LYPD5, LYPLA2, LYPLAL1, LYRM7, MACO1, MACROD1, MAF, MAG, MAGED1, MAGED2, MAGEH1, MAGI2, MAK, MAL2, MAML2, MAMLD1, MAN1A1, MAN1C1, MANF, MANSC1, MAOA, MAP1B, MAP2, MAP2K5, MAP3K5, MAP3K7CL, MAP7D1, MAPK7, MARCKS, MARCKSL1, MARCO, MATN3, MB21D2, MBOAT2, MCAM, MCCC1, MCM9, MCOLN2, MCRIP2, MDGA1, MDK, MDM4, ME3, MECOM, MED31, MEGF8, MEIG1, MEIS3, MELTF, METRNL, MEX3A, MEX3B, MFAP2, MFAP5, MFGE8, MFSD1, MGAT5B, MGLL, MGST3, MIA, MICAL1, MICB, MID1, MIF4GD, MILR1, MIMS2, MISO1, MLC1, MLLT11, MLPH, MLXIP, MMD, MMP1, MMP14, MMP16, MMP19, MMP2, MMP28, MMP9, MN1, MND1, MNS1, MOB3B, MOCOS, MORF4L1, MORF4L2, MORN1, MPIG6B, MPP7, MRAP2, MRAS, MRC2, MRGPRX3, MRGPRX4, MRPL2, MSANTD3, MSC, MSI2, MSLN, MSMO1, MSN, MSRB3, MST1R, MTARC1, MTIF2, MTRR, MTSS1, MTTP, MUC1, MUC3B, MUTYH, MVD, MVK, MVP, MX1, MXD1, MXD4, MXRA7, MYADM, MYB, MYBL1, MYD88, MYH15, MYH3, MYH9, MYL10, MYL2, MYL6, MYL9, MYLK2, MYO1A, MYO5C, MYO7B, MYOM3, MYORG, MYOT, NACAD, NAGK, NANOS1, NAP1L3, NAV1, NAV3, NCAM1, NCKAP5, NCOA7, NCOR2, NCS1, NDN, NDRG1, NDRG4, NDST1, NEBL, NECAP2, NECTIN3, NECTIN4, NEDD4, NEDD9, NEK6, NES, NET1, NEU1, NEU3, NEURL1, NEXN, NF2, NFIL3, NFKBIL1, NGFR, NIBAN1, NKD2, NLRP1, NLRP3, NME7, NME8, NMNAT3, NMU, NOG, NOL4L, NOS1AP, NOTCH4, NOX5, NOXA1, NPAS1, NPDC1, NPM3, NPTX1, NPTX2, NQO2, NR0B1, NR2E3, NR2F1, NR4A1, NR4A3, NR6A1, NRBP2, NRCAM, NREP, NRG1, NRG4, NRIP3, NRL, NSDHL, NSG1, NSG2, NSMCE1, NSUN6, NSUN7, NT5DC2, NT5DC3, NT5E, NT5M, NTAN1, NTF4, NTN1, NTNG1, NTSR1, NUAK1, NUAK2, NUDT11, NUDT6, NUP210, NUP62CL, NUPR1, NXPE3, OARD1, OAS1, OAS2, OAS3, OASL, OAT, OCIAD2, OCLN, ODAD4, ODAPH, ODC1, OGDHL, OPN3, OPTN, OR2A7, ORC2, ORMDL2, ORMDL3, OSBP2, OSBPL5, OSBPL6, OSBPL7, OSGIN1, OSTM1, OTUB2, OTUD1, OTULINL, OVOL1, OXNAD1, OXTR, P2RY2, P2RY6, P3H1, P3H2, P3H3, P4HA1, P4HA2, P4HA3, P4HTM, PABPC1L, PACSIN1, PAFAH1B3, PAG1, PAGE2, PAIP2B, PALLD, PALM, PAM, PAN2, PANK1, PAPSS2, PARD3B, PARD6A, PARD6B, PARVA, PAX7, PBX3, PCBD2, PCBP4, PCCB, PCDH9, PCDHA11, PCDHAC1, PCDHAC2, PCDHB10, PCDHB12, PCDHB14, PCDHB16, PCDHB5, PCDHB8, PCDHB9, PCDHGA8, PCDHGA9, PCDHGB4, PCDHGC3, PCGF1, PCK1, PCK2, PCOLCE, PCP4L1, PCSK1, PCSK5, PCYOX1, PDCD1LG2, PDE2A, PDE4A, PDE4DIP, PDE6A, PDE9A, PDGFB, PDGFC, PDGFRL, PDIA4, PDPN, PDZK1, PEA15, PELI2, PEMT, PER1, PER2, PEX1, PEX11G, PFKFB1, PFKFB4, PGAM2, PGBD5, PGCKA1, PGM2L1, PHETA1, PHKA1, PHLDA1, PHLDB1, PHOSPHO2, PIANP, PIEZO1, PIGN, PIGO, PIK3C2G, PIK3CD, PIK3IP1, PIM1, PIM3, PIN4, PINK1, PIR, PIWIL2, PJVK, PKIA, PKN3, PKP2, PLA2G4A, PLA2G4C, PLAAT2, PLAAT3, PLAAT4, PLAC1, PLAC8, PLAU, PLCB4, PLCG1, PLCL2, PLD5, PLEK2, PLEKHA4, PLEKHA7, PLEKHG6, PLEKHH1, PLEKHN1, PLEKHO1, PLEKHO2, PLGLB1, PLIN3, PLIN5, PLK2, PLLP, PLPP3, PLPP4, PLS1, PLS3, PLSCR4, PLXDC1, PLXNA4, PMAIP1, PMEPA1, PMP22, PNMA3, PNMA6A, PNPLA3, PNPT1, PODNL1, POLL, POLR1B, POLR2L, POLR3C, POLR3G, POP1, POP7, POPDC1, PORCN, PPARD, PPCDC, PPEF1, PPFIA4, PPFIBP2, PPL, PPM1E, PPP1R14C, PPP1R15A, PPP1R9A, PPP2R2C, PPP2R5A, PPP4R4, PRELID3A, PREX1, PRG2, PRH2, PRICKLE1, PRICKLE2, PRIM1, PRKAA2, PRKAG2, PRKCA, PRKCQ, PRKN, PRMT2IP, PRMT3, PROC, PRODH, PROM2, PROS1, PRPF40B, PRPH, PRPS1, PRPS1L1, PRR15, PRR16, PRR4, PRRC1, PRRG4, PRRT3, PRSS12, PRSS22, PRSS23, PRTFDC1, PRX, PSAT1, PSCA, PSG4, PSG6, PSG8, PSG9, PSMB9, PSMD2, PSORS1C1, PTAFR, PTCD2, PTER, PTGER4, PTGES, PTGFRN, PTGS2, PTHLH, PTP4A1, PTP4A3, PTPN21, PTPRB, PTPRD, PTPRE, PTPRF, PTPRH, PTPRK, PTPRN, PTPRR, PTX3, PXDC1, PXDN, PXK, QTGAL, R3HDM2, RAB11FIP5, RAB1A, RAB22A, RAB25, RAB38, RAB39B, RAB3B, RAB40B, RAB42, RAB9B, RABAC1, RAC2, RAD23A, RAET1E, RALA, RALGAPA2, RAMP1, RAPGEF2, RAPGEF5, RAPGEFL1, RARG, RASA3, RASD1, RASGEF1C, RASSF4, RBM11, RBM24, RBMS1, RBMS3, RBP1, RCAN2, RCN3, RCSD1, RDM1, REPIN1, REPS2, REV3L, REXO2, RFLNB, RFPL1, RFPL2, RFTN1, RGCC, RGMB, RGS12, RGS16, RGS18, RGS2, RGS20, RGS4, RGS5, RHBDD1, RHCE, RHOB, RHOC, RHOH, RHOV, RIC8A, RIGI, RIMKLA, RIMS3, RLBP1, RLN2, RNASE4, RNASE7, RND3, RNF122, RNF128, RNF144A, RNF152, RNF175, RNF32, RNF39, RNFT2, ROR1, RPH3AL, RPP25L, RPRML, RPS6KA2, RRAGC, RRAGD, RRAS, RSAD2, RSPH1, RTL5, RTL8C, RTN2, RTN4R, RTN4RL1, RTP4, RTTN, RUNX1, RUNX3, RUSC2, S100A10, S100A11, S100A12, S100A8, S100A9, S100P, S1PR2, S1PR4, S1PR5, SAA1, SAA2, SACK1A, SACS, SALL4, SAMD11, SAMD13, SAMD3, SAMSN1, SAPCD1, SAPCD2, SARM1, SARS2, SAXO6, SC5D, SCARA3, SCG5, SCHIP1, SCN1B, SCN2A, SCN4B, SCNN1A, SDC2, SDCBP, SDF2L1, SEC14L1, SEC14L2, SEC23A, SEC24A, SEC24D, SEC31A, SECTM1, SEMA3A, SEMA3C, SEMA4A, SEMA4D, SEMA5A, SEMA6B, SEMA7A, SENP6, SERPINB1, SERPINB13, SERPINB2, SERPINB3, SERPINB4, SERPINB5, SERPINB7, SERPINB9, SERPINE1, SERPINE2, SESN2, SETBP1, SETDB2, SEZ6L2, SFN, SFT2D2, SFXN3, SFXN4, SGCA, SGCB, SGK1, SH2D2A, SH2D4A, SH3KBP1, SH3PXD2A, SH3PXD2B, SH3RF3, SHANK3, SHC2, SHISA2, SHISAL1, SHLD1, SHROOM2, SIGIRR, SIGLEC15, SIRPA, SIRPB1, SIRPG, SIRT4, SIRT5, SIX2, SKA2, SKIL, SLAMF7, SLAMF9, SLC16A2, SLC16A5, SLC16A7, SLC17A5, SLC19A2, SLC19A3, SLC1A3, SLC22A13, SLC22A14, SLC22A17, SLC22A23, SLC22A3, SLC25A19, SLC25A21, SLC25A27, SLC26A2, SLC27A2, SLC27A5, SLC27A6, SLC29A2, SLC2A11, SLC2A12, SLC2A14, SLC2A6, SLC2A9, SLC30A4, SLC31A2, SLC32A1, SLC35F3, SLC38A4, SLC38A5, SLC39A10, SLC39A13, SLC39A8, SLC45A1, SLC45A3, SLC46A3, SLC47A1, SLC49A3, SLC4A3, SLC5A10, SLC60A1, SLC6A11, SLC6A13, SLC6A6, SLC6A9, SLC7A11, SLC7A5, SLC7A6, SLC7A8, SLC9A5, SLC9A9, SLCO1B1, SLCO4A1, SLFN12, SLIT3, SLITRK5, SLITRK6, SLPI, SMAD7, SMIM29, SMIM3, SMOC2, SMPD1, SMTN, SMURF2, SNAI1, SNAI2, SNAP23, SNAP25, SNAPC5, SNCAIP, SNX21, SNX22, SNX29, SOCS1, SOCS2, SOHLH2, SORCS2, SOX13, SOX15, SOX2, SOX4, SOX9, SP8, SPANXD, SPARC, SPATA17, SPATA6, SPATA6L, SPDL1, SPEG, SPHK1, SPINK2, SPINK5, SPMAP2, SPMIP5, SPMIP6, SPOCD1, SPOCK1, SPRR2G, SPRY1, SPRY2, SPSB1, SPTB, SPTBN2, SPTSSB, SPX, SQLE, SQOR, SRGAP3, SRPX, SRSF12, SSBP2, SSR3, SSUH2, ST3GAL1, ST3GAL2, ST6GALNAC1, ST6GALNAC2, ST6GALNAC6, ST8SIA4, STAC, STAC2, STAMBPL1, STAP2, STARD13, STARD5, STARD9, STC2, STEAP1, STING1, STK10, STK17B, STK38L, STON2, STOX1, STRA6, STX1A, STX2, STX3, STX4, STYK1, SULF1, SULF2, SULT2B1, SUMO2, SUN3, SUSD1, SUSD2, SYDE1, SYK, SYNM, SYT12, SYT8, SYTL1, SYTL2, SYTL4, TAFA3, TAGLN, TAGLN2, TARS3, TAS2R10, TATDN3, TAX1BP3, TBC1D25, TBC1D2B, TBC1D4, TBC1D8B, TBC1D9, TBL1X, TBL1Y, TBX3, TBXA2R, TCAP, TCEAL1, TCEAL3, TCEAL5, TCEAL6, TCEAL8, TCEAL9, TCF4, TCF7L1, TDRP, TEC, TENM4, TENT5A, TESC, TFEB, TFPI2, TGFB2, TGFB3, TGFBI, TGFBR1, TGFBR3, TGM1, TGM2, THBD, THBS1, THBS4, THEM6, THOC6, THRB, TIGD3, TIMM44, TIMP1, TIMP2, TIPE3, TJAP1, TJP2, TJP3, TKFC, TLCD4, TLE1, TLL1, TLN2, TM4SF1, TM7SF2, TMC5, TMCC1, TMCC2, TMCO4, TMCO6, TMED7, TMED9, TMEFF1, TMEM102, TMEM116, TMEM121, TMEM125, TMEM129, TMEM132A, TMEM144, TMEM145, TMEM151A, TMEM182, TMEM184B, TMEM200A, TMEM263, TMEM266, TMEM40, TMEM45A, TMEM52, TMEM59L, TMEM62, TMEM67, TMEM79, TMEM88, TMEM89, TMEM92, TMEM98, TMIE, TMOD2, TMPRSS13, TMPRSS4, TMSB10, TMSB4X, TMT1A, TMTC2, TNC, TNFAIP1, TNFAIP6, TNFRSF10D, TNFRSF11A, TNFRSF11B, TNFRSF19, TNFRSF25, TNFSF15, TNNC1, TNNI2, TNNT1, TNNT3, TNS1, TOX, TP53I3, TP53INP1, TP53INP2, TPD52, TPD52L1, TPM1, TPM4, TPRG1, TPST1, TPST2, TRANK1, TRAP1, TRAPPC1, TRAPPC9, TREX2, TRIB3, TRIM14, TRIM16, TRIM22, TRIM25, TRIM69, TRIO, TRMT10B, TRPC3, TRPC4AP, TRPM2, TSC22D2, TSC22D3, TSEN15, TSGA10, TSHZ3, TSLIG3C, TSLP, TSPAN1, TSPAN12, TSPAN14, TSPAN19, TSPAN2, TSPAN5, TSPAN7, TTC27, TTC3, TTC32, TTC39A, TTC39B, TTC39C, TTYH3, TUB, TUBA1A, TUBA1B, TUBA1C, TUBA3C, TUBA3D, TUBA4A, TUBA8, TUBB2A, TUBB2B, TUBB3, TUBB6, TUBE1, TUFT1, TXK, TXNDC17, TXNIP, TXNL4B, TYMS, TYSND1, U2AF1L4, UAP1, UAP1L1, UBASH3B, UBE2L6, UBTD1, UBTD2, UBXN11, UCHL1, UGCG, UGT1A6, UGT8, ULBP1, ULK1, UNC5B, UNC5CL, UPP1, UROD, USP11, USP18, USP2, USP35, USPL1, UST, UTP25, VAMP3, VAMP8, VASH2, VASN, VAT1, VAV2, VCAN, VCL, VCP, VCX2, VCX3A, VEGFD, VGLL3, VGLL4, VILL, VIM, VIP, VMAC, VMP1, VNN2, VOPP1, VPS18, VSIG1, VXN, WDR27, WDR31, WDR37, WDR4, WDR6, WDR81, WFDC3, WIPF1, WIPI1, WNT3, WNT4, WNT5A, WNT5B, WNT7A, WSB2, WWOX, XDH, XK, XKR6, YARS1, YIPF5, YPEL3, YWHAH, ZACN, ZBED2, ZBED3, ZBTB16, ZBTB32, ZBTB4, ZBTB47, ZBTB7B, ZC3H6, ZC3H8, ZCCHC12, ZCCHC24, ZDHHC21, ZDHHC23, ZEB1, ZFAND1, ZFAND5, ZFP36, ZFP36L1, ZFP36L2, ZFYVE28, ZMYND15, ZNF114, ZNF213, ZNF25, ZNF26, ZNF267, ZNF311, ZNF365, ZNF396, ZNF414, ZNF428, ZNF433, ZNF469, ZNF48, ZNF480, ZNF483, ZNF503, ZNF532, ZNF558, ZNF571, ZNF608, ZNF619, ZNF620, ZNF697, ZNF704, ZNF750, ZNF792, ZNF823, ZNF839, ZRANB3, ZSCAN1, ZSCAN16, ZSCAN31, ZSWIM5, ZSWIM6

Column: oncotarget-08-53642-s002.xls-SupplementaryTableS5-Unnamed_1
Genes (119): ADAMTS1, ADGRL4, AFAP1L2, AGT, ANGPTL2, ASPN, BDKRB1, CALD1, CCDC80, CCL26, CD248, CD34, CDC6, CDC7, CEP112, CILP, CLIP3, COL14A1, COL15A1, COL16A1, COL18A1, COL1A1, COL1A2, COL3A1, COL5A2, CRABP2, CTHRC1, DACT1, DCLK1, DDR2, DZIP1, ECM1, ECM2, EGFL6, EIF5A2, ENAH, ENOX1, F13A1, FAP, FBN1, FGFR1, FHL5, FJX1, FKBP10, FKBP7, FLRT2, FNIP1, FRMD6, FST, GALNT15, GFPT2, GJC1, GLT8D2, GNG2, GPC6, GUCY1A2, H1-1, HAS1, IGF1, IL17RD, INHBB, ITGA1, ITPR1, KCNE4, KCNJ12, KIRREL1, LAMA2, LAMA4, LAMB1, LRRC17, LTBP1, LYPD1, MAP1B, MATN2, MEDAG, MEOX2, MGARP, NAP1L5, NEK1, NID2, NOX4, OGN, P3H3, PDE6A, PDGFRA, PDGFRL, PGAP1, PGR, PHF19, PIEZO2, PIWIL4, PLA2G2A, PLEKHA5, PLVAP, PODN, POSTN, PRG4, PRKAR2B, PRKG1, RACGAP1, RCN3, RNF152, SCLT1, SCML1, SCRG1, SFPQ, SLC16A2, SPON1, SRPX2, STEAP2, SULF1, SYT4, TCEAL7, TIMP1, TMEM47, TSHZ3, VAT1L, ZEB1, ZNF521

Column: oncotarget-08-53642-s002.xls-SupplementaryTableS7-Unnamed_1
Genes (33): ADAMTS1, AFAP1L2, CALD1, CCDC80, COL16A1, COL1A1, CTHRC1, DACT1, DCLK1, DDR2, ECM1, FAP, FBN1, FGFR1, FLRT2, FRMD6, GFPT2, GNG2, ITGA1, ITPR1, KCNJ12, LRRC17, LTBP1, MAP1B, P3H3, PDE6A, PDGFRL, RCN3, RNF152, SLC16A2, TIMP1, TSHZ3, ZEB1
